Gene lists read by software from the paper's tables and supplementary files (Rummagene). Names were converted to human gene symbols, whatever the organism studied; row order is not kept.

Genes (27): RPL24, ARCN1, PTK7, PFKP, CLIC1, NDRG1, GBE1, TSN, PSMD6, DHX9, PDIA4, ILF3, RPS18, BGN, PSMD3, IKBIP, COLGALT1, PSMA2, ALCAM, SEC23A, EIF2S3, FKBP7, ITGA5, HNRNPL, RPL5, CORO1C, RPL22
Column: nn3c08738_si_001.pdf-1-B2M

Genes (27): RAB11A, DDTL, TUBB2B, MT1E, SRSF1, TBCA, ENO2, SERPINE1, SETSIP, H2BC11, SLC2A1, PDIA5, MVP, DLST, MAP1A, ISG15, PAPSS2, ERO1A, PPP1CA, RHOA, MAT1A, SEPTIN6, CRYAB, SOD2, MANF, GNAL, DDX49
Column: nn3c08738_si_001.pdf-1-CROCC

Genes (5): HSPG2, CCT5, AKR1A1, GLUD1, COL11A1
Column: nn3c08738_si_001.pdf-2-LUM

Genes (7): C4A, C5, C2, C3, NDP, PC, C6
Column: nn3c08738_si_001.pdf-4-Ames_without_metabolic_activatio_n; nn3c08738_si_001.pdf-5-Ames_with_metabolic_activatio_n

Genes (5): COL10A1, COL1A1, COL2A1, ACAN, MMP13
Column: nn3c08738_si_001.pdf-8-Unnamed_0

Paper: PMC10811754
